Paper: PMC11366763 (part 3 of 4)
Gene lists read by software from the paper's tables and supplementary files (Rummagene). Names were converted to human gene symbols, whatever the organism studied; row order is not kept.

Column: 41467_2024_51424_MOESM16_ESM.xlsx-meanRank_GREAT_M1-TF; 41467_2024_51424_MOESM16_ESM.xlsx-meanRank_RHO_M1-TF
Genes (1609): AEBP2, ZNF540, SP2, TBX22, BACH2, GRHL1, CREBZF, HOXA9, ARID3C, NFE2L3, ZNF416, CREB3L3, ZFP69B, ZNF729, POU2F3, TOPORS, NR4A3, ZNF710, ZNF281, ZNF561, ZXDB, ARNT2, SGSM2, CEBPG, SETBP1, PAX5, ZBTB11, ZNF575, ATF3, KLF1, TCF7, MNX1, PCGF2, ZNF496, FOXO6, CXXC5, ZNF800, MAFF, POU3F1, USF3, ZBTB40, EGR4, POU2AF1, ZNF721, CENPX, NACC2, MAZ, ZNF827, ZNF134, CAMTA2, SIX4, ZNF843, GRHL3, DMBX1, HMBOX1, RFX6, ZNF311, IRF4, THAP2, ZNF446, DPF1, ZNF764, ZNF90, ETV5, ZIM2, ZNF569, MAFG, ZNF285, BHLHE23, ZXDA, ARGFX, SP140L, ZNF211, DPF3, ZNF512, IKZF5, HOXB2, MITF, DBX1, NEUROD4, ZBTB4, ZNF79, ZNF865, SOX9, FOXH1, RHOXF1, ZBTB22, ZNF687, GTF2I, ZNF623, RUNX3, VSX1, ZFP90, SAFB, ZNF81, REST, TCF20, DPRX, ZNF662, ZNF705B, ADNP2, TBX15, ZNF443, ZFHX2, RFX3, FOXD4L6, MYCL, SPZ1, GCM2, ZNF155, ZNF658, ZNF492, ZNF761, ZSCAN31, ZNF470, ZBTB16, HIC1, PKNOX1, ZNF652, HOXA2, PAX8, DNMT1, NAIF1, TRERF1, ZIC5, MTERF1, TFDP1, ZBED6, MEF2B, GLI4, ZNF365, ZSCAN12, ZNF654, ESX1, PRDM4, ZNF555, NEUROG2, ZNF546, ZSCAN4, HES3, THAP9, TPRX1, GZF1, HNF4A, SOX30, THAP4, ZNF117, ZNF71, FOXD4L3, ZNF616, KDM5B, GLIS2, ZSCAN30, PHF1, AEBP1, LIN28B, RAX2, ZNF317, PBX2, LBX1, CXXC4, DRGX, FOXB2, ZNF18, ZNF584, ZNF564, JRK, ZNF510, TWIST2, ZNF414, FOXD1, ZNF814, NCOA3, MYC, ZNF570, EN2, KLF5, FOXO1, ZNF597, ETV6, ZNF256, XPA, ZNF91, ETV2, ZKSCAN4, ZNF354A, ZFPM2, ZNF195, THAP1, JUN, ZNF700, ZNF142, ZNF83, ZNF536, FOXI2, ZNF608, DMRTA1, ZNF76, NR1D1, ZNF641, GATA3, FOXA1, FOXC2, HOXB3, NR5A1, ZNF501, ATF4, ZNF350, FOXD4L1, RFX8, CSRNP2, ZNF681, MYOG, POU5F1, IRX1, ZNF705D, OVOL3, ZNF177, LIN54, ZNF787, THRB, HOXD10, ZNF45, ZNF439, STAT5B, ZNF571, VEZF1, ZEB1, PITX1, ZNF354B, NANOGP8, ZNF3, ZNF888, ZHX2, FOXR2, ZNF454, ZNF789, ZNF785, PAX9, E2F8, ZNF706, ZNF836, DLX2, ZNF823, ZNF668, ZNF805, ZNF479, ESRRA, NME2, ELF1, NR3C1, MTERF3, ZNF335, ARNT, KLF11, TMF1, FOXA2, HOXC9, SCRT2, ZKSCAN2, HLF, ZNF442, ZSCAN26, THAP11, TCF23, ZNF488, ZBTB18, ZNF230, ZNF480, ZNF483, ZNF140, ZNF517, ZNF682, ZNF385B, OSR1, ZNF430, SMAD3, JDP2, POU3F2, ZFP30, ALX3, MEF2D, PRDM16, TET3, PRR12, ZNF773, STAT3, TIGD2, MAFK, TRAFD1, HOXD3, L3MBTL4, ZNF395, HOXD9, TP73, SKIL, ZBTB21, PRRX1, GATA4, ESRRG, ZNF23, OTX1, PGR, ZXDC, CCDC17, ZNF426, SMAD5, NFX1, ZNF41, ZNF222, ZNF683, KLF9, FOXN3, EVX2, E2F1, ZBTB47, ZNF599, RORB, GTF2IRD2, MGA, GATAD2B, NFE2L1, HES6, USF2, ZNF524, SOX17, TAL2, MAF, ZNF451, HOXA4, ZNF33B, FOXJ2, HSF2, ZNF507, ZNF449, GLMP, MESP2, ZNF385D, ZNF852, HNF1B, ZNF728, RLF, SHOX, NR1H4, MBD1, HBP1, JUNB, ZNF630, SLC2A4RG, CREM, ZNF197, HOXD11, SALL2, MECOM, ONECUT2, MZF1, TBX19, FOXL1, SP6, ZNF577, POU5F2, GSX2, DACH1, HOXB9, ZNF582, ZNF254, CTCFL, HIC2, KDM2A, ZNF346, ZNF667, ZNF99, SOX4, ZFP2, ZNF676, SPEN, ZNF891, KDM2B, BATF2, SMAD1, ZNF586, FEZF2, DMRT2, SOX21, PRDM15, ERF, GATA5, TIGD4, ZNF735, PHF21A, HOXC6, KLF10, UBP1, PITX3, MYF5, ZBTB46, ZNF214, ZNF283, GSC2, ZNF813, HES5, ISL1, ATMIN, ZBTB44, TBX5, SCX, KCNIP3, ZNF671, CC2D1A, ZBED4, SIX2, OLIG2, ZNF148, ZNF408, NR2E1, TBX6, ZNF396, ZNF550, ZNF782, ZNF644, MECP2, ZNF562, ZNF236, NCOA2, DMTF1, FOSL1, ZNF319, ZNF229, ZNF653, ZNF850, ZNF587, HOXC5, ZNF280D, KLF2, SALL3, RARA, ZNF528, MYB, ZNF780A, GSX1, BATF3, ETS1, ZNF804A, ELF2, NEUROD1, RBCK1, HOXB7, ZBTB42, ZNF385C, AKAP8L, MSX2, THAP8, NANOGNB, SMAD4, ELK4, ZNF121, CREB1, MYCN, MEIS2, BNC2, ONECUT3, ZNF318, FOXN1, PRDM12, ZKSCAN3, NFIX, ZNF669, ZFP42, GMEB2, ZSCAN18, ZNF469, ZNF775, FOXD3, TP63, ZBTB7B, ZNF770, TFAP2D, WIZ, ZNF215, ZNF385A, SEBOX, ZNF208, ARID2, ZNF736, GATAD2A, ZNF366, DLX3, ZNF44, ATF6, DMRT3, ZNF624, TET1, THAP12, RBPJ, ZNF620, SATB2, CENPA, NFKB1, TIGD1, TBX4, HELT, ZNF235, PITX2, NFKB2, ZBTB37, FOXR1, ZNF613, HHEX, ZNF341, RBSN, PPARD, YBX2, TBR1, ZNF136, FAM170A, ZNF217, ZNF415, ZNF639, ZFP69, CIC, RARB, ZNF440, TLX1, SOX13, ATF7, PPARA, TTF1, ZNF518A, ZBTB33, ASCL1, ZNF821, GLI2, JUND, ZFP3, ZNF679, ZNF574, NOTO, CREB5, ZSCAN23, LTF, ZNF883, HOXC11, USF1, PRRX2, SOX18, ZNF675, ANKZF1, ZNF793, MEIS3, ASCL5, ZBTB10, MYPOP, TP53, TWIST1, ZKSCAN7, ZNF302, SNAI1, ZNF648, PA2G4, MSANTD1, ZNF678, POU2F2, ZNF804B, HMGA2, ZNF467, ZNF625, ZNF343, HDX, TSHZ3, ZNF436, RXRB, ZNF212, KIN, HEY2, PLAGL2, TIGD3, ZNF320, PLAG1, TCF15, SPDEF, ZNF816, ZNF615, ZNF324, CARF, CDX4, FOXM1, ZFPM1, ZZZ3, ZNF556, GLYR1, TSHZ1, ZNF619, ZNF32, NR2F6, MTF2, CAMTA1, CEBPZ, NFYB, SIX6, FOSL2, CHAMP1, MYOD1, PURB, ZBED11, ZBTB24, ZNF579, KMT2B, PAX6, ZNF419, CEBPA, HOXC10, ZNF595, BARHL2, ZNF703, FOXE3, ASH1L, ZNF84, GTF2IRD1, NFIB, ZNF358, ZNF560, ZNF337, MBNL2, MYT1L, SOX1, LMX1A, NR5A2, SOX14, CENPB, THAP5, ZNF766, ATF5, SNAI2, KLF13, ZFP64, IKZF1, ZBTB39, TFAP2B, ISX, ZNF629, ZFP37, TGIF2LX, ZNF398, ZNF331, ZNF184, E4F1, DACH2, POU6F2, IRX2, TCF21, KLF14, ZNF853, ZNF75D, TGIF1, NEUROD2, ZNF35, EBF1, TFCP2L1, IRX4, ASCL4, ZNF226, ZSCAN21, ZFP82, NR0B1, MAX, ZNF280B, SON, ZNF621, HOXA13, L3MBTL1, WT1, GCM1, FBXL19, ZNF628, UNCX, ZIC3, NFIA, SCML4, ZBTB17, HMX1, FOXI1, ZHX1, PDX1, ZBTB35, ZFHX4, ZNF696, TERF2, HIF3A, ZNF664, ZNF717, PRDM1, ZNF711, ZNF695, GRHL2, ZNF146, SP140, SCRT1, HOXB5, ZNF181, NPAS1, ZNF274, IKZF4, ZBTB26, TEAD2, ZNF511, ZC3H8, ZNF750, SCMH1, ZNF432, DLX6, ZNF583, ZNF85, HOXC13, AKNA, ZNF12, DBP, ZNF576, PRDM9, BCL11A, OTP, E2F2, TGIF2, ZNF529, SIM1, MBD4, ZNF474, ZNF786, ZNF875, ZNF692, YY2, SP100, AHRR, FOXJ3, ZNF587B, ZNF132, ZSCAN5B, HINFP, ZNF135, ZSCAN22, ZNF506, BATF, ZNF526, HMX3, FLYWCH1, MSANTD3, ZNF837, ZNF525, MBD3, TCF3, ZNF384, HOXA1, KLF3, ZNF224, HOXB4, ZNF420, NR4A1, ZNF433, ZNF513, GLIS3, CENPT, NPAS2, ZNF284, YY1, BARHL1, STAT5A, SALL4, LCORL, HOMEZ, ZNF404, ZNF709, ZNF207, ZNF471, ZNF565, THRA, SETDB2, ZNF19, MEOX2, GTF2IRD2B, LHX6, ZNF490, MEIS1, ZNF250, ZMAT1, HIVEP1, TCF4, ZNF713, ZNF24, ZNF606, ZNF180, OVOL1, TET2, ATF6B, SRF, SP1, PKNOX2, ZSCAN29, ZBTB20, ZNF273, HOXA6, ZNF534, TIGD7, NR1H2, ZNF461, ZNF493, E2F5, SP110, ZNF114, ZNF93, POU1F1, ZNF763, ZNF566, NR2F2, RHOXF2, ZGPAT, ZNF438, ZIC2, ZNF280C, DOT1L, ZIC1, HIVEP2, HMG20A, NFXL1, ZNF101, SHOX2, MYNN, ZKSCAN1, TFAP2E, ZNF397, ZNF219, ATF2, ZNF563, NR1I2, SP7, RFX2, CBX2, MSC, PAX1, ZKSCAN8, NR1I3, DLX5, ZBTB8B, ETV3L, ZNF264, AHCTF1, ZNF66, SOX7, ZNF253, SOX10, ZNF225, ZNF607, ZNF691, SOX5, MYRF, POU4F2, HESX1, ZNF730, IRX6, NFATC2, ZNF646, SNAI3, ZBTB6, FIGLA, FOSB, ZNF502, KAT7, PROX2, ZNF618, ZNF14, ZNF326, ZNF165, ZNF714, ZNF394, ATOH1, RUNX1, ZSCAN20, FOXK2, ATOH7, ZNF503, SOX2, CREB3L1, ZNF609, SPIB, PBX1, LHX2, ZNF780B, IKZF2, GATA2, ZNF600, ZNF276, RORA, ZNF771, DNTTIP1, EN1, AHR, ZNF491, ALX1, CBLL2, POGK, CDC5L, PURA, POU5F1B, HOXD4, DUXA, ZNF699, CREB3, GLIS1, HES2, DLX1, ZNF552, RUNX2, SOX8, HOXD12, ZNF257, ZNF592, HOXC12, ZNF10, SCAND3, CEBPB, PROX1, RHOXF2B, TFAP2C, ZNF277, TBX1, HOXA3, ZNF778, ZNF8, HSFX1, ZSCAN32, ZNF48, ZNF263, ZNF316, ZNF527, ZBTB14, HOXB13, CGGBP1, PPARG, ZNF543, ZNF445, TBPL2, PRDM2, FOXP1, MXD4, DEAF1, ZNF223, ZNF627, ZIC4, RFX1, ZNF516, ZNF232, ETV3, TLX3, ZNF468, TCF24, ZNF43, POU4F1, NFIL3, EPAS1, ADNP, FOXL2, ZBTB48, DMRTC2, ARID5B, ETV1, PURG, GBX2, MYF6, IRX5, DUX4, ZNF500, MXD3, ZNF732, FERD3L, GFI1, ZNF292, ZNF572, IRF2, FOXB1, ZNF169, TERF1, IRF7, ZNF845, VAX1, ZBTB38, FEV, NFE2L2, BMAL2, ZNF300, FOXE1, ZBTB2, BPTF, PRDM5, ZEB2, NFATC1, ZBED2, ZNF578, SOHLH2, ZHX3, REPIN1, ZNF484, ZNF143, TLX2, ZNF77, ISL2, ZNF174, SIX1, FOXG1, FOXF1, EGR2, ZNF727, ASCL3, HOXD8, CXXC1, ZNF596, PRMT3, RXRG, ZNF549, ZNF626, ZNF74, ZNF80, ZNF485, ZNF688, ZNF581, PRDM10, ZNF268, SP9, BHLHE41, MIXL1, SP3, TGIF2LY, PATZ1, FOS, ZNF521, ZNF765, ZNF718, CDX1, DR1, MYBL2, JAZF1, ZNF354C, FOXP3, ZNF605, ZNF487, ZNF701, ZKSCAN5, ZSCAN16, ZNF567, FOXO4, PRDM14, CEBPE, RORC, SNAPC5, ZNF792, SOX6, PAX2, KLF17, ELK1, ZNF514, ZNF17, NR3C2, ZNF428, GPBP1L1, ZNF28, ZNF287, ZBTB25, EGR1, ZNF22, ZNF808, LHX3, ZNF660, ZNF557, DMRTA2, ZFP1, INSM2, MKX, MXD1, ZNF573, ZBTB32, HSF5, AIRE, TFCP2, IRF5, ZNF69, TCF7L2, MNT, BCL11B, TBX10, TFE3, ZNF649, ZNF423, FEZF1, ZNF568, BBX, ZNF429, ZNF530, HOXA5, ZNF239, ZNF202, ZSCAN1, TBX21, ZNF585A, PLAGL1, LYL1, ZNF835, ZFHX3, ZNF286A, ZNF532, OSR2, HSF1, MEF2A, NKRF, ZNF707, ZBTB45, ZNF551, PLSCR1, CLOCK, ZBTB43, HMX2, RREB1, SALL1, ZNF296, ZNF347, ZNF768, ZNF655, ZNF737, SIX3, ZGLP1, SP8, FOXP4, ZNF34, HAND2, MSX1, BMAL1, ZNF580, POU3F3, NEUROG1, KLF4, RFX4, ELF3, OLIG1, FOXP2, ZSCAN25, ZNF441, ELK3, ZNF708, ZBED1, AHDC1, ZNF879, ZNF830, POU3F4, ZNF92, IRF9, HOXB8, SIM2, VDR, TAL1, ELF4, PAX3, FOXS1, TBP, ZNF726, PREB, PEG3, POU6F1, ZNF684, ELF5, CUX1, SOX12, YBX3, KLF7, NR1H3, ESR1, LEF1, GBX1, ZNF554, ZNF417, PTF1A, CHCHD3, NFE2, HOXC4, ZBTB41, ZNF512B, REXO4, ZNF518B, ZNF790, ZNF462, ZNF486, PROP1, GPBP1, ZNF880, RELA, ZNF670, HOXB6, ZNF841, ZNF124, ZNF716, OTX2, ZNF267, NFATC4, CDX2, ZNF791, FOXJ1, MBD2, MYSM1, FOXN2, SMAD9, ZNF746, SP4, ZSCAN2, ZNF418, ZNF37A, MBD6, BHLHE40, SAFB2, ZNF304, ZFAT, NR2E3, ZFP91, ZNF407, ZNF598, ZUP1, HIVEP3, HOXB1, PHOX2B, SOX15, RELB, CRX, NOBOX, SKI, BAZ2A, OVOL2, STAT4, PAX4, BACH1, MLX, TBX2, VENTX, FOXK1, PIN1, ZNF20, ZNF383, ZNF205, ZFP28, HES1, ZBTB1, THAP7, RBAK, SRCAP, EVX1, ZNF724, BARX1, FIZ1, NR6A1, KLF8, NCOA1, E2F4, HEY1, EMX1, ZNF362, PCGF6, HMGN3, MSGN1, POU4F3, ZNF674, THAP10, ASCL2, AKAP8, BAZ2B, STAT6, TBXT, ZNF367, CSRNP1, DBX2, MSANTD4, ZNF519, ZNF689, NEUROG3, ZNF704, THAP6, FOXA3, FOXD4L4, ARID3A, MXI1, ZNF16, NR2F1, CTCF, ZNF425, PBX3, ZFP57, ZFP62, DMRT1, NHLH1, ZNF189, ZNF322, HNF4G, GTF3A, ZNF783, ZNF107, ZNF141, DDIT3, ZNF227, ZBTB7C, RARG, IRF6, ZNF431, ZNF282, SNAPC4, ZNF382, ZNF333, FLI1, CEBPD, ZNF234, CENPS, ZNF248, HOXA10, INSM1, ZNF33A, TFAP2A, TBX3, SOHLH1, ARHGAP35, ZNF410, ZNF772, MYBL1, ETV4, ZNF25, ZNF112, ZNF846, THYN1, JRKL, ZBED5, ZNF334, NFIC, EMX2, TSHZ2, ZNF391, ZIK1, ZBTB9, HOXA11, ZNF878, ZFP14, ERG, RXRA, HES4, SPIC, ZNF30, BRF2, TFAP4, ZNF829, TEF, ZNF589, ZNF460, LCOR, LHX9, ZSCAN9, MAFB, ZNF329, TIGD6, LBX2, ZNF251, TERB1, SMYD3, ZNF799, HOXD1, MEF2C, NPAS3, SIX5, NR4A2, FOXD4L5, GABPA, ST18, STAT2, ZSCAN10, RAX, MEOX1, SPI1, ZBTB49, IRF8, TRPS1, ZBTB34, ZNF157, L3MBTL3, HSFY2, NFYA, MTERF2, TCF12, LMX1B, PRDM13, ZFP92, ZNF260, ZFY, ZNF2, ZNF705G, DMRTB1, ZNF585B, KCMF1, BCL6, ZNF831, LHX8, CPEB1, ZNF154, BCL6B, BNC1, HSFY1, ZNF133, POU2F1, SOX3, ZNF544, ZBTB7A, PRDM8, EHF, LIN28A, NR2C2, BARX2, ZNF444, FOXD4, GSC, SNAPC2, FOXQ1, NRL, ZNF611, GLI1, HMGA1, TBPL1, LHX5, ZNF665, HOXC8, PBX4, ZNF558, NFYC, NRF1, KMT2A, SRY, ZNF747, ZNF844, ZSCAN5A, CPXCR1, CUX2, TFEC, ZNF548, BSX, HSF4, ZNF697, SKOR2, ONECUT1, ZNF160, MLXIPL, ZNF614, ESRRB, ZNF266, HAND1, ZFP41, CSRNP3, ZNF776, ZNF138, FOXD2, ZNF497, THAP3, HOXD13, FOXF2, RFX7, CREB3L2, ZBTB12, SETDB1, FOXO3, ZNF345, RFX5, PAX7, MYT1, STAT1, E2F7, GMEB1, LEUTX, DRAP1, ZNF200, GATA6, ZBTB8A, VAX2, ZMAT4, SOX11, TFDP3, CREBL2, TBX20, ZNF610, E2F3, SKOR1, LHX1, TSC22D1, EBF4, HSFX2, ZNF680, ESR2, IRF3, MESP1, TIGD5, GTF2B, REL, ZNF7, TCF7L1, HIF1A, ARID5A, ARX, KLF12, ZFX, NFAT5, SP5, VSX2, ZNF100, ZNF594, E2F6, ZNF280A, EOMES, GLI3, XBP1, GATA1, TEAD1, SREBF1, EGR3, HMG20B, ZNF473, ZBTB3, ZNF175, ZNF70, NANOG, KLF6, TEAD3, CREB3L4, MAFA, ZNF672, EBF3, HNF1A, DZIP1, HOXA7, FOXN4, TCFL5, IRX3, NR2C1, ANHX, TFEB, MTF1, IRF1, EBF2, ZNF26, ARID3B, ZNF705A, KLF15, ZSCAN5C, TEAD4, DLX4, ZNF324B, ZBED3, ZNF75A, HES7, GFI1B, FOXI3, ATOH8, ZNF57, YBX1, NHLH2, ZNF777, ZNF275, ZNF98, ZNF784, KLF16, ZNF860, ZBTB5, HLX, TFDP2, ZNF541, CASZ1, BHLHE22, SREBF2, RAG1, ETV7, BHLHA15, NFATC3, PHF20, ZNF233, NR1D2, ZNF749, ZNF213, ZNF677, FOXC1, PHOX2A, BHLHA9, ZNF774, SATB1, ZNF182, ALX4, RBPJL, HEYL, IKZF3, EEA1, OLIG3, AR, ZNF740, ZIM3, MYRFL, ZNF559, ZNF547, NPAS4, LHX4, ETS2, TBX18, MLXIP, ZNF221, NEUROD6, MTERF4, ATF1, PRDM6

Column: 41467_2024_51424_MOESM16_ESM.xlsx-PRRX1_regulon-defined_by_the_overlap_of_the_genes_of_PRRX1_regulon_from_GREAT_and_RHO_cistopic_regions_from_M1
Genes (27): COL5A3, PTGFR, EBF1, ENPP2, CRISPLD2, PCOLCE, NRP1, COL6A1, LPAR1, COL1A1, CPED1, SEMA3C, GFPT2, ADAMTS2, FBXL7, PRR16, PRRX1, WNT5A, COL6A2, PAPPA, PDGFRA, ABCA1, FGFR1, COL5A1, IL1R1, SNED1, MAML2

Column: 41467_2024_51424_MOESM19_ESM.xlsx-exp1_lineage1_vs_lineage2-geneID
Genes (181): H4C3, PSMD2, PID1, PKNOX2, OPA1, ARHGEF12, CDV3, PHLDB2, IGFBP7, NAA50, S100A2, MLF1, KPNA4, CCDC50, XAGE2, CWF19L2, NPTX2, LRRC58, KMT2C, CYBA, ABCC2, ABCF2, MT2A, EIF4G1, PRKAG2, SLC25A6, FAM162A, HYOU1, SRGN, MRPL3, EIF5A, ALG3, POLR2H, IGFBP2, RPL3, RHOBTB3, ID1, KMT2A, INSIG1, MRPL41, SLC37A4, SFN, GFM1, KRT75, AASDHPPT, U2SURP, TRA2B, RHEB, TIMMDC1, ADGRF5, FKBP11, COX17, TFRC, DHX36, EZH2, CENATAC, GNG11, CNBP, NCAPD3, DUSP23, SEC62, MT-CO1, SMARCA2, RPL24, RNF7, SLC7A5, PDPN, SRPRB, DCUN1D5, AKR1B1, ATG3, TMPRSS15, NCBP2, PDIA4, PALLD, NCBP2AS2, PCOLCE, FDX1, EIF4A1, FNDC3B, HSPB1, ATP13A3, H1-3, EREG, PAK2, RAP2B, SSR3, KRT8, ITGA10, RPL22L1, HMBS, MT1E, ACAT1, ARHGAP18, GMPS, TPM1, RPL35A, TFDP2, NPC2, APOC1, RPL13A, PERP, S100A6, GOLGB1, NOM1, LSG1, ATP1B3, H2AX, MRAS, KCNMA1, MRPL47, HMGCS1, FEZ1, ACAT2, APLP2, RPS25, IFI27, CLMP, SMC4, SLC7A2, FYTTD1, SLIT2, OAF, NDUFB5, SYNE2, DLG1, HLA-B, TRMT10C, NDUFB4, DUSP2, TRAPPC4, EEF1A1, FDPS, FN1, PUM3, ANPEP, CUL5, COL1A1, C12orf75, TFPI2, BEX1, PEG10, ALKBH8, JAG2, RDX, HSPA8, TXNIP, CPED1, CXCL3, PFN2, SAA1, COL6A3, RSRC1, ZFP36L1, AP2M1, NPTX1, ATP5MG, DNAJC19, RAB7A, RUVBL1, LY6K, MRPS22, CAV1, EPS8, PDCD10, EDN2, DNAJB6, CMSS1, H1-10, ZNF22, FXR1, UBE3C, GALNT5, RAMP1, LGALS1, C1QBP, RPN1, IRX2, DDX10, SERP1, MARCKSL1

Column: 41467_2024_51424_MOESM19_ESM.xlsx-exp2_lineage1_vs_lineage2-geneID
Genes (124): H2AX, CRIP2, RAB7A, U2SURP, TFRC, PID1, NAA50, MLF1, PKNOX2, DUSP23, EMC6, DCUN1D5, TFPI2, SMC4, CLMP, TRAPPC1, RPS7, CCDC50, MT-ATP6, YWHAE, PDPN, MT-CO2, HSPB1, PFN1, TRMT10C, NME4, VIM, CXCL2, OAF, DMAC1, PFN2, UBB, ATP5MG, RNF7, RPL35A, ACAT1, SERINC2, TRA2B, SEC62, NDUFB4, UQCR10, EEF1A1, EIF5A, RAMP1, S100A2, CXCL8, SAT1, PSMD2, DNAJC19, NUPR1, LGALS1, MARCKSL1, RDX, PRKAG2, SAA1, BEX1, ZNF22, TFDP2, RAB13, SAA2, CYB5A, COX17, FKBP11, MT-CYB, CMSS1, AP2M1, PDIA4, LY6E, AKR1B1, NAA38, C1QBP, FEZ1, KRT8, POLR2H, TMUB1, PODXL2, RPS25, MT2A, SLC25A37, RSRC1, H4C3, XAGE2, TMPRSS15, NPC2, TAGLN, RPL26, ELMOD1, GNG11, NPTX2, MYH9, RHEB, SLC7A5, HSPA8, IRX2, HSP90AA1, ACTB, CXCL3, CNBP, HMBS, HES1, EIF4G1, SLC7A2, EIF4A1, IGFBP7, COL8A1, SCD, COL1A1, LY6K, TRAPPC4, MIF, IFI27, NCBP2AS2, RPL24, ALG3, CAV1, HNRNPA1, MT1E, BTG1, SRGN, BTF3, IGFBP2, IL33R, TXNRD2, CDV3

Column: 41467_2024_51424_MOESM19_ESM.xlsx-lineage_signatures-Unnamed_0
Genes (80): OAF, EIF4G1, DNAJC19, ZNF22, SEC62, COL1A1, CAV1, NPC2, EEF1A1, KRT8, DCUN1D5, AKR1B1, RSRC1, CLMP, TRMT10C, IFI27, FKBP11, RPL24, RHEB, NAA50, CMSS1, TRAPPC4, PFN2, RDX, MLF1, EIF4A1, FEZ1, CCDC50, MT2A, TFDP2, BEX1, ACAT1, HSPA8, IRX2, MT1E, AP2M1, SMC4, MARCKSL1, RNF7, PKNOX2, TMPRSS15, TFRC, LY6K, NPTX2, POLR2H, RPS25, NDUFB4, PRKAG2, COX17, SLC7A5, IGFBP2, RAB7A, PDIA4, S100A2, TRA2B, CNBP, SRGN, DUSP23, C1QBP, EIF5A, NCBP2AS2, CDV3, XAGE2, ATP5MG, GNG11, PDPN, SLC7A2, H2AX, PID1, IGFBP7, U2SURP, TFPI2, HMBS, HSPB1, RPL35A, PSMD2, LGALS1, ALG3, CXCL3, RAMP1

Column: 41467_2024_51424_MOESM19_ESM.xlsx-exp2_cluster_2_VS_all-geneID
Genes (678): RANBP1, SORD, XPOT, RSRP1, NOP56, C19orf33, SOX4, SNRPB, PDIA6, TTF2, NUSAP1, DTYMK, AKR1C3, MT-CYB, CCT8, NOC3L, ATP5MC1, RND3, TSC22D1, HSP90AB1, KRT75, DAD1, CALM3, HSP90AA1, PCLAF, TUBB4B, STC1, RPL7A, IER3, TKT, CD63, CLU, MLF1, AREG, DCTPP1, RAB5C, GNAI2, H4C3, SEC11C, TAGLN, MTPN, ACTG1, COX6C, ESD, HNRNPR, GPX4, FTH1, AKR1C1, MT-ND6, MIS18BP1, EIF3M, PA2G4, PPP1R2, SMARCC1, JUP, POMP, PRC1, ANP32B, NONO, ARPC1B, C18orf32, ARHGAP5, HSPA8, JAK1, CYC1, CHMP2A, DIAPH3, FEZ1, MT-ATP8, SRGN, PLIN3, RRAS, TUFM, GINS2, HNRNPM, SELENOS, MT-ND2, TMSB4X, LBR, TAF1D, RALGPS2, USP14, EIF3B, TMCO1, THBS1, TNFAIP3, MT-ND1, TFDP2, GCSH, ARL6IP5, SQSTM1, PSAP, NUCKS1, PSMG1, PTMA, TRIB3, SLC7A11, FDPS, GAMT, IER3IP1, USP1, REEP5, MXD4, LRP10, HMGB1, MT-ND5, TYMS, SFPQ, PTX3, NT5E, NSD2, NASP, MXI1, TUBA1A, KLF9, COXFA4, TRIP13, LRR1, CLNS1A, RPS26, NPM1, SNX3, TUBA1B, HSP90B1, HNRNPA1, S100A13, H3C8, H1-0, TACC3, S100P, SHMT2, LRPPRC, DHFR, CENPE, HNRNPDL, IFT20, STAT3, ITGB1, SRSF7, FSTL1, CAVIN1, UTP20, CENPH, PPIA, CEBPD, MGST3, SORBS2, GNAS, EZH2, TRAP1, RBM3, EEF1D, SOD2, MRPS27, IFI27L2, CENPX, CSAG1, LARP6, GTSE1, RABAC1, S100A4, GABARAP, NCOA3, RHOC, MTHFD1, HNRNPD, RPL13A, PPIB, PPIG, S100A9, CTSB, IGFBP7, PHB2, RPS8, CCT6A, MIDN, HNRNPL, IMPDH2, ARLN, ZFP36L1, ATAD5, CCNB2, ANLN, ATF3, RBMX, BLVRB, YIPF5, YBX3, COPA, SSRP1, TPR, TUBB2A, XRCC5, BMS1, RPL10A, SAA2, CD320, ANGPTL4, GRN, PEA15, H2AJ, UBE2S, COX6A1, PFDN5, ANXA5, BEX1, S100A6, SBDS, MT1X, RIF1, CHCHD5, CKAP5, LAMP1, CHD4, RPSA, PLAUR, ATP5MK, BIRC3, RBBP7, H2AC11, CDH13, SMCHD1, SERINC1, SLC37A4, KIF20B, DEF8, NOP53, RUVBL2, DEPDC1, CLSPN, FBL, KRT8, ITM2B, FKBP4, PI3, METAP2, DDX21, EEA1, PRMT1, CENPM, LRRC59, HMGN2, SERP1, C1orf122, RPL3, MT-ND4L, PSIP1, DEK, CXCL8, PLK1, UFM1, SEZ6L2, DUSP1, RANGAP1, CLMP, DHX9, RAN, RRM2, ATP6V1G1, SNRPG, SMC2, CSF3, RPS3, PNRC1, H2AZ2, APEX1, ILF3, RUVBL1, UQCR11, IRX2, EIF3E, DUSP23, IGFBP6, SNRNP70, PPIF, SMIM3, COL8A1, AHNAK2, SAMSN1, RPL23, CD55, SELENOM, HMBS, HNRNPAB, HELLS, GLRX, EEF1B2, PBK, ADM, ZNHIT1, CCDC80, TRIM8, SLC25A37, MTHFD2, RPL27A, SAR1A, SMC1A, OLAH, HNRNPA2B1, RNF145, DNMT1, MDN1, UCHL5, ASPM, SMC4, ISG15, MCM6, IARS1, PKNOX2, NUDT1, MTHFD2L, GLUL, CA12, RABL6, LAS1L, C3, EEF2, CDKN1A, POLR1G, ANP32E, MCM3, EIF2S3, RB1CC1, SACS, BRI3, ATP6V1A, EXOSC9, ZWINT, RPS9, CCL5, IPO5, HLA-E, PSMD1, GMNN, LCN2, FBXO32, RHOB, BBLN, NICOL1, ASCC3, H1-4, TPM2, TRIM28, DNAJC3, CD59, SEC61G, BNIP3, NPC2, TXNIP, PTTG1, CAMK2N1, MKI67, IDS, EIF3L, VGLL4, TMEM50A, IMMT, CSE1L, IL33R, NCAPH, OCIAD2, APP, FUS, PRSS3, NME1, AKR1C2, TOMM40, TMEM208, SMIM14, ZBTB43, FKBP5, HNRNPC, LAPTM4A, DNAJC9, SLC7A2, HNRNPU, U2SURP, FKBP1A, AURKA, HTRA1, SAP18, S100A10, PTGES3, HSPD1, PROS1, FAM111B, NGRN, CDK4, RPL10, ZBTB20, FASN, EMG1, TGFBI, MSN, TPX2, TPM1, ARRDC3, UBL5, TMSB10, LSM6, NAP1L1, CCN2, PSMD7, TMED9, C9orf78, H2AC20, SRP14, UQCC2, CAP1, ATP5F1A, TRAM1, RPS13, KDM5B, LY6K, RPL4, CDC20, HMGA1, RPL5, MMP2, CDK1, STMN1, PERP, PSMA3, FOXO3, AKR1B1, DTD1, FN1, PCNA, IGFBP2, HSPA9, CAMLG, YARS1, VMP1, TIMM13, GSTO1, PNPT1, GADD45A, RTN4, FKBP11, B2M, MYL9, NT5C, PRR11, LMNB1, RAMP1, UBTF, RIPOR2, SNRPD1, TMPRSS15, TMPO, HLA-C, LEPROT, KNL1, S100A11, H1-2, CITED2, SERINC3, HMGB2, NLN, MYL6, EXOSC8, NFKB1, DCN, RPL41, SLC38A2, HNRNPA3, CDT1, RSRC2, PLEKHB2, IFI6, NOP58, ATAD2, UQCC5, SMC3, MGP, FTL, TCERG1, BNIP3L, GOLGB1, NDRG1, ATP5F1E, SLC25A6, CCNB1, GALNT5, SLC39A8, CYCS, CENPF, RPL31, CD164, SLC25A36, CTSD, TIMP2, GTF2I, PALM2AKAP2, H3C4, CDCA7, BCLAF1, CREBRF, GMPS, PRKDC, PDAP1, JUNB, SH3BGRL3, NUCLEOLIN, IFITM3, PAICS, WDR43, RPS16, TRA2B, NDFIP1, NNT, COX7A2, TK1, CALR, BUB1B, KDM1A, CFLAR, CCT7, AHR, CDKN3, RPS2, ZBTB16, RPS27L, SRSF3, KPNA2, MYL12A, EEF1A1, SERF2, MAP1B, ACSL1, MRPL3, CENPW, PPM1G, MME, SUCLG1, SRSF2, TRAPPC2L, TCOF1, RPS25, MT1E, RIOK3, MCM7, NCAPG, SUPT16H, H2AC12, H3C2, PTTG1IP, CCNA2, IFI27, CHAF1A, MYO1B, IGFBP4, SYNCRIP, MSH6, CCT2, H2AX, H1-3, HLA-A, LARS1, DUT, EIF4B, FEN1, BAZ1B, KHDRBS1, SDC4, TARS1, HMOX1, SPARC, TGM2, MRPL12, MFGE8, NCAPD2, DKK1, SRRM1, BRK1, MCM5, ATP6V0C, PRRC2C, S100A2, RNF181, COMMD6, STIP1, TSC22D3, NPTX1, HMMR, CSTB, CHMP5, ECT2, KRT17, SLC25A5, HLA-B, BZW2, ATP6AP2, NPM3, BIRC5, GPATCH4, ATP5IF1, IFRD2, GNG11, YPEL5, THRAP3, GART, CST3, PDIA4, SNRPE, CYBA, KRT18, G3BP1, GUK1, BSG, KLHL24, SERPINE1, TRAPPC4, VRK1, ZBTB38, HYOU1, PDCD4, MYBL2, TMEM59, C1QBP, DAZAP1, CCT4, RESF1, DLGAP5, SAT1, UBE2C, PUM3, PIK3R1, SNRPF, LDHB, HSPE1, NAA15, TIMP1, RRM1, PARP1, PRDX5, ATP6V0E1, KIF11, KIF23, KPNB1, HNRNPF, RNF7, PINK1, TOP2A, NCAPD3, ATP5MC2, HSBP1L1, RPL17, SERBP1, TMBIM6, DDIT3, SEC22B, ARF4, DYNC2I2, SAA1, ELOB, ITGA6, PFKP, SKP1, ARHGAP18, BRCA1, SLPI, FH, ARHGAP11A, CAV1, IPO7, ATOX1, ZFAND2A, MKNK2, P4HA2, KRT6A, CCT5, EIF2S2, DKC1, SEPTIN11, MAP1LC3B, MCM4, DNPH1
